Paper: PMC12626036
Source: Rummagene, which extracts columns of genes from supplementary tables. Genes are given as human symbols even where the study used another organism, and not in the table's order.

Column: ijgm-18-6975.nxml-Table_1-Antibodies
Genes (8): AIM2, FADD, GAPDH, HSPA8, RIPK1, RIPK3, SIRT3, ZBP1
